Paper: PMC12369655
Gene lists read by software from the paper's tables and supplementary files (Rummagene). Names were converted to human gene symbols, whatever the organism studied; row order is not kept.

Column: DataSheet1.docx-7-Unnamed_0
Genes (48): ADGRL1, AGRN, APOL2, ARHGDIB, ATP5F1B, CD40, CGB5, CRYGD, CSF2, CXCL11, CXCL8, CXCL9, DEXI, EMCN, ENO1, FAS, FLRT2, GAPDH, GDNF, GSTT1, HARS1, HSPB1, ICAM1, IFNG, IL21, KRT18, KRT8, LGALS3, LGALS8, LMNA, NUCLEOLIN, P2RY11, PECR, PLA2R1, PRKCH, PRKCZ, PTPRO, ROR1, SHC3, SNRPB2, SNRPN, SSB, STAT6, TUBA1B, TUBB, VCL, VEGFA, VIM
